Paper: PMC9749266
Gene lists read by software from the paper's tables and supplementary files (Rummagene). Names were converted to human gene symbols, whatever the organism studied; row order is not kept.

Column: fonc-12-1029998.nxml--Primer_Name
Caption: using the 2(−ΔΔCt) method. Primers were used to detect the gene of interest ( **Table 1**)  The primer sequences of qPCRESR2CDC6CDC20KIF20ASTILTOP2Aβ-actin
Genes (6): TOP2A, STIL, CDC6, ESR2, KIF20A, CDC20
